Paper: PMC6890722
Source: Rummagene, which extracts columns of genes from supplementary tables. Genes are given as human symbols even where the study used another organism, and not in the table's order.

Column: fphys-10-01459.nxml--Gene_symbol
Caption: **Table 3**  Significantly dysregulated genes on skeletal muscle after NMESIGF1PI3KCAMTORFOXO1MSTNAKTMUL1UBA1UBE2ATRIM63 (MURF1)PSMC6CATSOD1SOD2GPX1GSRGSTK1BADBCL2CASP2CASP3CASP6CASP7CASP8CASP9TNFFADDMYOD1PAX7MAPK1 (p38)MYOG
Genes (28): IGF1 UBA1 PSMC6 BAD SOD1 FADD CASP9 GSR MYOD1 CASP3 MSTN MYOG FOXO1 GSTK1 CAT CASP6 SOD2 AKT1 CASP2 PAX7 MUL1 MTOR CASP8 TNF BCL2 UBE2A CASP7 GPX1
